Paper: PMC3935181
Gene lists read by software from the paper's tables and supplementary files (Rummagene). Names were converted to human gene symbols, whatever the organism studied; row order is not kept.

Column: v1.xml-TABLE_I-Primer
Genes (16): GAPDH, IRF1, IRF3, IRF5, IRF7, IRF9, TLR1, TLR10, TLR2, TLR3, TLR4, TLR5, TLR6, TLR7, TLR8, TLR9
